Paper: PMC10119310 (part 1 of 5)
Gene lists read by software from the paper's tables and supplementary files (Rummagene). Names were converted to human gene symbols, whatever the organism studied; row order is not kept.

Column: 41598_2023_33059_MOESM5_ESM.xlsx-TLRs-related-gene-lncRNA-test-s-Gene_symbol; 41598_2023_33059_MOESM6_ESM.xlsx-DElncRNAs-DEGs-p-cor-0_05-0_3-DEGs
Caption: signaling pathway (34 up-regulated and 3 down-regulated) were identified (Fig. 1A and Supplementary Table **S2**)  Supplementary Table S2
Genes (37): IL1B PIK3CD TLR4 TLR1 IKBKE TAB2 TBK1 MAP2K4 MAP2K3 CHUK CD86 MAPK3 PIK3CG RAC1 MAP3K8 STAT1 FOS TLR2 CCL5 TLR6 MAPK1 TLR5 CD14 TICAM2 TNF TLR7 PIK3CA TLR8 MAP2K1 IFNAR2 IFNAR1 IRF7 LY96 MAPK14 MYD88 IKBKG CASP8

Column: 41598_2023_33059_MOESM10_ESM.xlsx-8lncRNA-AIS-miRNA-DEGstarget-geneName
Caption: Supplementary Table S7
Genes (21): PIK3CA TICAM2 TBK1 TNF MYD88 TAB2 MAPK1 FOS MAP2K4 STAT1 CHUK IRF7 MAP2K1 IKBKE CASP8 MAP3K8 IFNAR1 MAP2K3 IFNAR2 RAC1 MAPK14

Column: 41598_2023_33059_MOESM4_ESM.xlsx-KEGG-geneset-JUN
Caption: contained the information of 186 KEGG pathways and the corresponding gene sets (Supplementary Table **S1**)  Supplementary Table S1
Genes (118): XDH LSM5 GGPS1 PDHB GLUD2 NCAM2 METTL6 MPI JUN CA5A XRCC4 SLC25A10 SULT1E1 SRPRA CALM2 MAOB PLCB2 POLR2G CYP2E1 GRM5 CPT1A ENGASE SOAT1 CACNA2D1 QDPR ZAP70 ATP6V1G1 AMD1 LNPEP SOS2 AACS GGT7 PIK3R5 SRD5A3 PPCS ACP4 PTGFR STAT3 CCL26 HS3ST5 DNA2 CYP46A1 NMNAT1 AFDN PIGP ALG13 CDH5 CARS2 HLA-DRB4 ALAS1 ENPP2 GCK CASP10 TBPL2 EFTUD2 MLH3 UQCR10 CYP2F1 SLC27A5 UNC5B PATJ CNDP1 RPL35 NT5C2 RPE65 HS3ST3A1 CSNK1A1L ST6GALNAC4 E2F1 CHST2 ACSS2 GAL3ST1 MBOAT2 TSC2 SRM FCGR1A IDH3B DSE EPHX2 B3GNT4 CASP9 RPE GP1BA HHIP HES5 MTHFD2 AOX1 ACOT4 MNX1 UGT1A10 SUV39H2 CDC16 STX12 PEMT TRIP6 RAD54L F2 ADCY9 NPAS2 HLA-DOA ENPP3 GALNT4 MNAT1 CXCL10 ALDH1A3 HRAS ABCA7 A4GALT PAX8 ACO1 TAS2R60 F2R PLA2G15 CD80 JMJD7-PLA2G4B NEIL2 TFDP1 ATG4A

Column: 41598_2023_33059_MOESM4_ESM.xlsx-KEGG-geneset-CD80
Caption: contained the information of 186 KEGG pathways and the corresponding gene sets (Supplementary Table **S1**)  Supplementary Table S1
Genes (135): CALM1 RPIA TNFSF10 TECR CASP8 KLHL13 PLA2G15 PLA2G6 COX10 ACE2 TNFRSF13C GALK1 HHIP MEF2C ALPP GFPT2 TNF DOLPP1 SGPP2 STX2 ALDH3B1 CDC7 CACNB1 PTGER2 MRE11 SFN STAT4 B3GALT6 RAF1 VARS2 NDUFA5 POLR2H ST6GALNAC3 GRM4 CA5B ABCG4 NT5C2 F2R GLYCTK MPHOSPH6 PER3 STAT3 ADCY6 PMM2 NEUROG3 CASP9 SRM EPN3 GLUD2 MAOA ECHS1 PAPSS1 BRK1 GGT1 ENPP3 ALDH1B1 LRP5 POLE4 UQCR10 E2F1 SOS2 TAF1L EXT2 UGT1A8 PLXNB2 EGR1 MAOB CHUK LSM5 POLR2G GP1BB GCK KIR2DL1 NOG XRCC3 PDSS1 HLA-DRB5 IGF1 ADCY8 PAFAH1B1 ATP6V1G1 DARS2 XDH PTGFR FZD1 GALNT15 MPG HPSE TUBA1A COL6A2 CPT1C NAE1 AHCY AP3B2 ZAP70 CD86 HRAS HLA-DOA GLB1 TNFSF13 DTX3 LSS GPAM MAX PLCB2 JAM3 SLC27A5 PCK2 CYP3A5 ULK3 PDHB ALAS2 GRM5 POLD1 PIGW SPHK1 FRS2 RPL23 DLST HLA-DOB CD4 CALD1 AASDHPPT AKR1C4 CALM2 B3GALT5 PLCB1 B3GNT2 SLC27A4 PSMD11 GART IMMP1L CYP2E1 CSAD NOTCH4

Column: 41598_2023_33059_MOESM4_ESM.xlsx-KEGG-geneset-CD86
Caption: contained the information of 186 KEGG pathways and the corresponding gene sets (Supplementary Table **S1**)  Supplementary Table S1
Genes (151): BST1 EPO AKR1C4 KLRC3 UGT2B28 GFPT2 PPP3R2 BUD23 MANBA SULT1A4 SF3A1 INPP1 STAT1 PIAS3 BECN1 COXFA4 ACADS SFN NCAM1 HLA-DOB PLCB2 PLA2G2E PTCH2 FN1 ALDH1B1 TNFRSF13C VAMP5 ALDH3B2 ST6GALNAC6 UGT1A10 MAOA LRP6 EXT1 PDIA4 MTHFD2 RARS1 NDUFA5 PTPN11 CAT POLE3 PER2 PMM1 IDO2 CXCL10 ST3GAL6 RAF1 PCK2 BAAT PAK3 OR11H4 MALT1 ALDH9A1 IQSEC1 HPSE2 HLA-DRB5 MAPK8 GLA DLST TAF2 ECHS1 ADCY8 PRKCB ELK1 GGA1 LIPG PLPP3 PSMD12 PGK2 TNF PRKCA RPS6KA6 UGT1A7 CHPF ERCC4 SORBS1 STAT3 MLH1 GPD1 SMUG1 GLB1 ENPP3 TFG RAD51B CYP3A5 HMGCS2 AFDN RPE HPD POLR2H RYR1 PTGER1 POLR2E CHUK FGF9 CALM2 CD80 GGT5 NOTCH3 REN CCDC6 DYNLL2 ALOX5 HLA-DOA ALPG CA6 POLL SOS2 CASP8 APC2 PIP4K2B TYR MTREX COL6A3 GALNTL5 ABAT B3GNT2 GSTP1 VWF CYP2J2 PGM2 PANK3 ITGAL ATP6V1G1 ADI1 CDH3 RPN1 GCK NR3C2 SQLE H2BC26 GLUD2 IFNA5 TYMS ENPP1 PPARGC1A HGF ADCY9 CDC45 AGXT2 LTA NOTCH4 GLYCTK CALM1 RPL3 ABCD1 E2F1 COX8A IARS2 ELK4 ME3 PIGM

Column: 41598_2023_33059_MOESM4_ESM.xlsx-KEGG-geneset-STAT1
Caption: contained the information of 186 KEGG pathways and the corresponding gene sets (Supplementary Table **S1**)  Supplementary Table S1
Genes (144): CPS1 POLM CACNB2 KRT18 COXFA4 LPCAT1 ACADS EGFR CASP7 ABCC12 WAS FTCD POLD2 B4GALT1 GRHPR HNRNPA1L2 POLE3 ALDH9A1 UPB1 CA2 CD86 TAF4 FBP2 IFNA5 EBP PPP3CC HLA-DOA UGT1A7 UBA6 PPP3R2 GALE POLR2F GLS2 GSTT2 STAT1 GLB1 DTX3L IPMK POLR2E HSD3B2 CA12 GPD1L BIRC5 PGLS TNF ADCY6 IFNA4 HLA-DOB MAOB PPARGC1A ADCY8 TSC2 IDI2 ACADL TFG XYLT1 AMY2B B4GALNT1 ALAS2 GALC NLGN3 CALM2 IL9R ELK1 ACP6 XRCC1 CSNK1D IKBKG HGF UQCR10 AFDN UGT1A6 GAS1 ALDH1B1 GALK1 CCL3L1 PRIM1 RAF1 AHCY CD28 ENPP1 IQSEC3 CS OR52W1 KNG1 AOX1 SLC11A1 PPCDC MVK WASF2 MTOR NOTCH2 PLCB1 PTGER1 ENAH PTGER4 GDF7 CHUK CREB3L1 PTPN11 PRKCB ADCY9 GGT1 DHFR TAB3 EPHX1 PRKCA PATL1 DGKZ STAT2 GOSR2 ALDH3A2 MAN2B1 CYP3A4 CALM1 DYNC1LI2 GP1BB CYP7B1 ENPP3 NBN FZD4 FUT9 SEPHS1 NDST3 GALNT6 RPL3L ANPEP SRP9 SULT1A3 PLA2G10 ALG14 IGF1 ZBTB16 ACADSB ELOVL5 HHEX NDUFA5 PIGN KLRD1 GADD45B PGK1 CHST1 PDHA1 CYP4A11

Column: 41598_2023_33059_MOESM4_ESM.xlsx-KEGG-geneset-TLR9
Caption: contained the information of 186 KEGG pathways and the corresponding gene sets (Supplementary Table **S1**)  Supplementary Table S1
Genes (152): PPP3CC ABCA1 UGT1A6 CALCRL NCOA4 PRKCA TXK ADCY8 PLCB1 B3GNT5 ST3GAL2 GALNT5 XYLT1 VAMP2 POLR2E TRIM25 ALDH2 GUSB UGT2B28 GALE CCL3L1 HADHA PDHB NOTCH3 BST1 CA4 HLA-DRB3 PIGS PRPS2 MACROH2A1 NPY RFK PTGER3 INHBB CYP4A11 CD28 UBE2L6 B4GALT1 HGF AKR1C4 RAD52 PPP3R1 RFC1 CYP51A1 FZD6 HES1 IFNA2 MAFA MAP2K4 CXCL1 PLCD1 F2R CYP3A4 TNFSF12 OR5AU1 GLS2 RPS6KA6 PDHA2 SNAI2 SNAP29 DBF4 ELOVL6 IGF1 CHUK GSTP1 PLA2G3 AGXT2 CYP2J2 RPL31 PRKCB DGKE DNMT1 CALM1 FGB UQCR10 TAF7L PTPN11 GBA1 ACADSB FZD1 IL2RG ALDH1B1 POLR2F DIAPH1 GGH PPT1 CDH4 PDPK1 COL5A2 EIF4B CMA1 JUND ENPP1 PLA2G2A AASDH PFKM CHSY3 PARVA SRP14 GRK3 PRIM2 AOC2 PPP3R2 CS MAOA HLA-DOB CA7 PSMD13 UGT1A8 CRY1 LPGAT1 MAN1B1 WAS ADCY6 KLRC1 VARS2 HMGCS1 PAPSS2 PIAS3 APC2 GGT1 PLA2G6 ABAT CACNB3 ALDH1L1 FGF8 POLR1C GAD1 POLE4 LAMA1 SF3B2 GLB1 GSTT1 EGFR PDHA1 SFRP2 STAT1 CDKN2A ERCC3 CYP3A5 NOTCH1 WNT3A ARG1 CD33 COXFA4 RAF1 ALDH3A2 YBX3 EXOSC4 CAT IFNA4 SGMS2

Column: 41598_2023_33059_MOESM4_ESM.xlsx-KEGG-geneset-CCL3
Caption: contained the information of 186 KEGG pathways and the corresponding gene sets (Supplementary Table **S1**)  Supplementary Table S1
Genes (160): NHEJ1 GMDS PRKCA POLR1D ELK1 DGKD SHC1 GGT1 CDK1 FXYD4 ANAPC1 MALT1 JMJD7-PLA2G4B FGF7 CALCRL NOTCH1 PMM2 VAV1 GALNT16 GRK2 PTGIR IL3 BAAT ARHGEF6 FBP2 MVK HLA-DRB3 PLCB3 CHST11 POLD4 GPAM FZD4 GCH1 CALM1 SDS RPS6KA6 CCL2 DHCR7 GBA1 ALDH2 RAF1 XYLT2 PTCH2 UGT1A7 MTHFS MAFA IFNA2 SEPHS2 TAS2R42 HGF ST6GALNAC5 BTC PPA2 EIF4E LARS1 ARG2 CD80 NUDT19 AKR1B10 DCTN6 PPP3R1 ADCY7 CLDN1 ADCY9 ACP3 H3Y2 UGT2B28 PPP2R2D STX7 NEU4 AANAT MAOA PPP3CC VNN2 NOTCH2 CACNB4 YARS2 COX7C HSD3B1 TAP2 TAF1 HAO1 CXCL1 PDHA1 GMPS GSTZ1 ACOT2 INHBC RARA PRKCB PAK4 SLC12A2 FN1 GAD1 HMGB1 TNF PLA2G4A CTSA PRKX IGF1R PIGF NDUFA5 PCK1 SEC61B B3GNT7 SOCS1 ACADM COL6A1 MSH2 GBGT1 GADD45B MFSD8 ERCC6 RHOA ACADL SFRP1 RDH8 PNPT1 RARB CACNB3 PSMB11 POLR2I SSH2 KRAS GRK3 RPL4 PRPF19 HPD PLAT BIRC3 ITGAL IFNA5 TYK2 NDUFS7 ENPP6 RFXAP PRKAR2B POLR2F LEF1 FUT9 BIRC5 GLUD2 PPP3R2 TNFRSF8 METTL6 GSTT2 HSD17B4 RAD51D ALDH1B1 TYR HYAL3 RIPK2 KLRC2 ZIC2 NNT BHLHE41 ALG3 PGM2 ABAT IGF1

Column: 41598_2023_33059_MOESM4_ESM.xlsx-KEGG-geneset-MYD88
Caption: contained the information of 186 KEGG pathways and the corresponding gene sets (Supplementary Table **S1**)  Supplementary Table S1
Genes (160): TAS1R2 POLE3 BAD CYP2C18 GNB4 GABARAPL1 PMVK EIF4EBP1 RHOA VNN1 FLAD1 FPGS OR2M2 PGM2 FCER1G MTFMT GAD2 ACAT2 YOD1 PPP3CC GLUD1 MAP3K20 TRDMT1 RPL5 CD86 PAX6 B3GAT1 PFKM LPCAT4 ALS2 STX6 CHST14 ADRB3 BHLHE40 CREB3L4 DHRS3 HGD SNRNP27 RRAS2 CTNNB1 DPM2 PSMA1 WASF1 PRKCA PPP3R1 PTGER3 TAF9B GADD45B TNF EGF ADCY5 KRAS UPP2 CD80 FN1 CTSZ CARD11 TP73 CACNB3 SLC2A4 COMT ERCC5 PPP1R14A TUBB4A RFC3 CA2 FZD7 RFXAP IFNA5 PLCB4 MT-CYB H2AC1 PRKCB CCL5 METTL2B ACADM PIAS3 PDHA1 ATP5MF PFKFB4 SERPIND1 MAP2K4 GNS ADCY9 EHHADH TAP2 RFC4 SHC1 WARS1 CYP3A4 RRM2B PAK2 PPARGC1A XRCC2 CALM1 ALDH2 TNN MAGI2 ITGAM FZD6 STAT1 RARB NGEF B4GALT1 ST3GAL1 LEF1 IL21R IGF1 UXS1 LARS2 UGT1A5 LALBA GALNTL6 SEC61B LAMA1 GP9 CREBBP ALDH3A1 COMP ENPP1 FUT7 SEC63 ABCA6 IFNA4 EXOSC2 TACR3 ST3GAL2 SCP2 NLGN1 GOT2 SLC33A1 AOC2 MDH2 MBOAT2 AOX1 LIG4 ALAD NEU2 EP300 DGKH SPHK2 MMP2 CYP27B1 GSTT1 SULT1A1 ADCY6 TNFSF10 C6 CTSG PML PLA2G3 ADSS2 CACNG1 HERC1 APOA2 WNT9B PDHA2 GLS2 PLA2G5 POLR2J

Column: 41598_2023_33059_MOESM4_ESM.xlsx-KEGG-geneset-CCL5
Caption: contained the information of 186 KEGG pathways and the corresponding gene sets (Supplementary Table **S1**)  Supplementary Table S1
Genes (161): IFNA4 FUT6 HES1 MT-CO2 UGDH HNRNPA3 WARS1 VANGL1 VARS1 DHCR24 FZD8 TNFSF10 AKR1D1 FGF6 H2AC7 ADSL FXYD2 HEMK1 MDH1 ITGA11 CCL11 CD36 SKIC2 FUT2 BUD23 UGT1A6 CRYL1 PMM1 LEF1 PRKCA MSH6 TNF CPS1 PIGQ GTF2A1L SLC2A1 OR2M7 AQP4 PLA2G4B FMN2 METTL6 MBOAT1 ALDH1B1 HYAL4 PRKAG2 FEN1 CACNB4 THOP1 CCL3 SLC2A2 SPDYA RFX5 GGT6 CTBP2 PLA2G4E SH2D2A AARS1 PALS1 YOD1 MIOX RFC2 VWF PLCB3 CYP1A2 MGAT5 B3GAT1 MTOR CREBBP UGT1A5 TAP1 CDKN1A IGF1 B4GALT3 CALM1 PTGIR HPRT1 INHBA GSTP1 PEX16 GATM RPL32 ACADM BAD BIRC3 XDH STX1A AKR1C3 PLA2G3 RAD51 JUP PFKL MBL2 CCL4 SEMA4C POLR3D SRPRB ITGAM ACAT1 CD28 PANK1 PGM2 ATP2A1 NAGPA TUBA1A ACAT2 NEU2 CYP2C18 ST3GAL5 XIAP NDST1 COXFA4 ADRB2 SPR IFNA2 POLE3 NEU1 SH2D1B STMN1 CD86 TAS1R1 FN1 JMJD7-PLA2G4B SLK ITGA9 MDM2 ALDH2 GSTZ1 WNT9A PLOD2 CD38 TYR PLA2G2E MAP3K5 SULT2B1 AOC2 DNMT3A RICTOR AMT GALNT13 GTF2H5 ITGA4 SMS FZD7 MBOAT7 TUBB4B ERBB2 NR1D1 RCHY1 CCL5 PFKM ATG12 RFC5 PPP3R1 NDUFS7 GLS PLA2G12B POLD4 ELOVL2 PSMD4 PPP3R2 CCL2

Column: 41598_2023_33059_MOESM4_ESM.xlsx-KEGG-geneset-MAP2K4
Caption: contained the information of 186 KEGG pathways and the corresponding gene sets (Supplementary Table **S1**)  Supplementary Table S1
Genes (165): CYP4A11 ALDH1B1 EPN2 MSH3 HAO2 IFNA2 H2AC25 FBP1 POMP CYP3A4 IDO1 SUOX ALOX15 ZMAT3 IGF2R ACAT2 XRN2 SIPA1 BAD ITGA9 SDS ADCY6 PLOD1 FDPS HSD17B10 PTGIS TYMP PLA2G4B LRP2 LSM6 MDH1 GSTT2 ALDH2 GK RPS10 CRY2 STX11 MTOR ST3GAL1 GRK3 CTBP1 CPOX HYAL1 CD28 PANK4 TRPM5 CACNG8 PLA2G6 CALM1 CD8A AGT HLA-G GLCE RAF1 HSPG2 F3 ASL PAK4 TJP3 FADS2 EIF4G3 ATP5PO TPI1 MGAM ROCK1 PLCB4 SRP19 ADRB3 TJP2 CDO1 ALPL PGD MTMR6 CCND1 FUCA1 TNF ABL1 MTHFD2L ELK1 SOCS5 GCNT3 STON1 ITGA4 CHSY1 HAL SLC2A1 OXTR PIGH CACNG1 RPA1 POLR2I TNFSF8 FADS1 TUBB3 INS NT5M DNMT3B FUT1 PML CCS FCER1G POLR1D PPP3R2 TSHR RRAS2 BCAT1 PPP3CC LDHC RPN2 IFNA1 BLM PRKX JMJD7-PLA2G4B UGDH PRKCA MT-CYB CHAT ABCA5 FGF5 ALDH3A1 FARSA PIKFYVE PRKCG GGT6 EPX CD34 CCL2 THBS4 MIOX IGF1 BHLHA15 POLD4 PLPP3 KLRD1 MAP2K2 CYP2C18 MBD4 CDA ACOX2 FUT5 SEMA4A PPP3R1 GLUD1 NOD1 BIRC3 CREB3L1 AMDHD2 LEF1 TALDO1 C5 RPS6KA5 OR2T33 IFNA5 IFNG HSD17B7 MTMR7 PDHA2 CA3 DNTT ST3GAL2 PLA2G3 ADH1B TYMS PFKL NOTCH1

Column: 41598_2023_33059_MOESM4_ESM.xlsx-KEGG-geneset-CCL4
Caption: contained the information of 186 KEGG pathways and the corresponding gene sets (Supplementary Table **S1**)  Supplementary Table S1
Genes (166): ROCK1 HAGH LPCAT1 APOA1 HK2 NADSYN1 HEXB SCNN1G VASP GALNT10 RHOA MCEE ACAT2 FCER1G NUMB KDELR3 MGAM PGP KLRC1 CA4 ACAT1 H2AC8 ACSS1 HS3ST3B1 CKMT1A ICOS CYP7A1 HSD3B7 XRCC5 CYP2D6 SPHK1 CD274 ADRB2 ADH1C FZD1 DGAT2 MS4A2 IL1B PIGO ACTN4 IL23A PPP3R2 ARSG HNMT AGTR1 XIAP FUCA2 DHFR UGT2A1 TMLHE CHPT1 EIF2AK3 MAP2K2 TXNRD1 CD36 GUSB RIPK1 MSMO1 GNPDA2 EXOSC5 MYD88 GLS CALM1 POLA1 SLC38A3 PLA2G2F ALOX12B PLXNC1 MTOR POLR3K IFNA1 ADO MYH13 GYS1 ASIC2 CSNK1E RYR2 PLCB4 LCMT2 VEGFA HNF1B TNF HIBCH CREBBP TBP MAP3K5 FZD9 OR4F5 STX16 CACNG1 PTK2 HYAL2 IGF1R PRKCB B4GALT2 SOCS2 CSNK1G1 IGFBP3 GSTO1 IGF1 UGDH POLR2J RPL34 FAR2 UPB1 MTMR6 CD8B NRG1 AOC3 STAMBP COMT LDHC BRAF PLA2G10 FADS2 BPNT1 IFNG ATP6V0A1 SRP54 TNFSF13 HARS1 PLA2G6 POLD4 OGG1 PSMD6 TSHB PGF GSTT1 TPI1 CEBPA NEU1 GRK2 CHST11 ADAM17 USP39 ERBB2 ATG12 PPP3R1 TNN ITGAL STT3A HERC2 EME1 F5 ABCB8 PDSS2 PDGFD TKT ST3GAL1 MAPK9 BLVRA PLA2G4E RPS6KA6 ERCC2 ALDH7A1 TNFSF9 SMC1B CAT MT-CO1 RAB11A INPP5A PTS FUT4 BCAT2 ETV7 IFNA4

Column: 41598_2023_33059_MOESM4_ESM.xlsx-KEGG-geneset-LBP
Caption: contained the information of 186 KEGG pathways and the corresponding gene sets (Supplementary Table **S1**)  Supplementary Table S1
Genes (169): PMVK BRAF SKIC3 TCF7L1 ACOX3 ADCY7 COMP HADHA POLR2J PTDSS1 TAP1 CTTN POLE3 TOMM40L SOD1 FZD4 B4GALT4 PRDX5 ICA1 CYP11A1 MGAT3 ITGA3 HEXB CCL5 MAPK9 PMS2 AOC3 CDK1 ACADVL FH PAPSS1 VAMP1 ADIPOR2 FCGR2C SPAM1 EHMT2 MYL7 POLR3GL FCGR1A PLA2G2E IGF1R MTHFD1L RPA1 MMP2 ADH4 FBP1 IARS1 IFNA1 RYR2 PDCD1LG2 ATP1A1 ASL GUSB ABAT PPP3CC FXYD2 IL4I1 UGT2A1 CYP7A1 NAGA NUDT12 JMJD7-PLA2G4B DPYS WNT2B CYP27A1 ALPI GK2 GYS2 CTF1 AGPS CRHR1 RPA3 CYP4F2 CD28 WNT3A CCL3 COX8C CREB3 ADRB1 PAH UGT2B28 GLS2 MLH1 ATP6V0A1 PSEN2 ICAM1 RFC4 PTPN6 ELOC GTF2A1 HS2ST1 TBKBP1 POLR3K ATG4B DGKZ ADH1B FADS2 BAD AGA DDX42 GMDS HK2 P4HA2 SHMT1 CLCA4 PPP3R2 GNMT SEC61G RRM2B ACAT2 MAP3K20 ABCA10 IFNA2 PSMD7 NKX3-1 PIWIL3 ROCK1 TNFSF13B ARAF PDE1A LEF1 GP5 JUP PHPT1 CHST13 SERPINA1 MAPK10 RAD50 UNG P2RX4 PAK2 INPP5B FDFT1 GSTA5 PIGG PLCB4 PRPF19 FCER1A MAP3K1 IMPDH1 PML ALDH2 VAV1 SOCS3 PER1 RPS11 FUT3 CHPF2 ATP6V1G2 ACER2 DDC FN1 AKR1C3 OXCT1 MAP2K2 ULK1 MS4A2 AKT1 NME6 SCNN1B HRH4 ACE SARS2 CREBBP ST6GALNAC1 HK1 HNF4G DYNLL1 ANAPC1

Column: 41598_2023_33059_MOESM4_ESM.xlsx-KEGG-geneset-RIPK1
Caption: contained the information of 186 KEGG pathways and the corresponding gene sets (Supplementary Table **S1**)  Supplementary Table S1
Genes (165): GTF2B CLOCK FMO4 UGCG RFC4 SHMT1 PSEN1 MAN2C1 POLD3 MAP3K3 VAMP3 CACNA1A AKR1C3 PFKFB3 OR52K1 THBS4 APC2 CTSW GOT1 ACAT2 POLR1B FCGR1A MTHFD1 HADH VEGFC STAM TAF4 POLR1D CXADR RPS6KA6 HK2 TNFSF14 AKT2 SCNN1A MGST2 ABLIM3 IMPDH2 BRAF ALDH9A1 HK1 DAD1 GALNT9 PAPSS2 ACOX3 EPB41L3 NT5C1B EIF4EBP1 IL4I1 ETV6 ADRA2C PRKAA2 BLVRB DHDDS FGF3 ANAPC1 TACR3 INPP5D STIP1 AMACR CYP2C18 ST8SIA1 ITGA9 ADSS2 HLA-C TGFA IFNG ABCD4 ADH5 HSPA5 PRKCD MAP2K1 PRKCA SDHD SMS GLA WNT11 SHC4 PPP3CC MTOR MECOM NCBP1 XRCC6 PRKAG2 SC5D ACTN1 PRKCG IKBKB RAD51 LMNA GRM1 AGTR2 GADD45G PSMA5 PTK2 ADCY5 RARS2 CETN2 INS AIM2 PECR HGSNAT TKTL2 TNF GSTZ1 FZD8 RPS12 CCL27 ITGA2B MT-CO3 RAC2 H2AC21 HLA-DMB MTMR1 ANAPC10 ACAT1 PIGZ UXS1 GLUL IFNA1 GLUD1 RHEB ATP6V1G2 ROCK1 JUP ACHE GRIN1 IRAG1 CACNG8 ADH1B HS6ST2 ITGA4 DCTN2 ATP2A3 PLA2G6 CHST4 ALDH6A1 FADD SPDYC ELOB INPP5A ICOS FUT2 NOD1 SULT1A2 ADGRB1 HMGCL UGT1A9 DVL3 ATP6V0B MAPK10 COASY IGF1R PLAUR LSM6 ACAA2 CHST15 MTHFD1L NKX6-1 BUD23 CCL4 ACY3 EHHADH INPP4A SLC27A1 ARHGEF7

Column: 41598_2023_33059_MOESM4_ESM.xlsx-KEGG-geneset-TLR6
Caption: contained the information of 186 KEGG pathways and the corresponding gene sets (Supplementary Table **S1**)  Supplementary Table S1
Genes (166): IL21R ID1 ACP1 PPP3R2 MAP2K1 LGMN HK3 CHST12 PRPS2 NLN PHYH RNASEH2B SPRY4 FCSK SCD5 LIG1 COL4A6 CYP7A1 DPYD RAC3 PLA2G2C SNAI1 HLA-DMB NARS1 CLTCL1 IMMP2L GSTP1 F7 FZD6 PLCB3 EXOSC3 INPP5D ST3GAL3 ABCA3 ACSL6 MAP3K4 B3GALNT1 JMJD7-PLA2G4B IL4I1 PRKAA1 PRF1 TP73 MYL7 LIPA INPPL1 SF3B1 DGKE PNPT1 DEGS2 PAFAH1B3 HHIP CKB ITGAL MAN2B2 PAK4 PIWIL2 MAP2K2 PTGES2 CES2 IGF1R B3GAT3 TNF PDGFRB GNPNAT1 UNG BRAF ARPC4 PLA2G2E PIP5K1A CARD6 GPT LAP3 PPP3R1 HK2 PGD GP9 DGAT2 OGDH ATP6V0B HNF1A LDHB TRMT11 CX3CR1 MVD RPL36AL TUBB2A PRKCD H3C14 RFC5 ITPR3 ADH1C OR52I1 DCXR ATP5PO MYH14 UBE2S BDH1 B4GALT7 BAD ATM ADRB1 IKBKB B3GALT4 GALNS ITGA3 MAP3K8 GALNT7 PGF DAPP1 SCD MYH13 CYP2C18 ACSS1 IL15RA PTK2 PLA2G3 ATP1A3 CRH POLD3 FGF4 MGAT2 SIKE1 PTCRA NRF1 PCNA ERBB2 FUT1 ALDH2 LMNA WNT10B ALDH1A3 KMT5A HLA-B PRDX6 HSD11B2 BNIP1 VEGFB PDPK1 ATP1B2 POLR2K ACAA2 P2RX5 PSMD8 FCER1A AQP3 ALDH3A2 GTF2A2 HAO2 CA8 PRKDC FZD9 PLA2G10 RYR2 ALDH7A1 GCAT KDELR2 NT5C3A ACAT1 BMAL1 MTHFD1 GRIN2A KIR2DL2 WNT9B GPAA1 CACNG6 UGT1A5

Column: 41598_2023_33059_MOESM4_ESM.xlsx-KEGG-geneset-IKBKB
Caption: contained the information of 186 KEGG pathways and the corresponding gene sets (Supplementary Table **S1**)  Supplementary Table S1
Genes (160): SEC61A2 LGMN ALG12 DCLRE1C IDUA MTR PPP3CC PDPK1 PSMA4 BRAF WASL UROS ABL1 ALOX15B AFMID ATP6V0B RFC5 HGS AGK ILK CCL5 RAC2 GRM1 IL22 GALT ENOPH1 SMC1B MAP2K1 FOXA3 ST8SIA5 UBE2O METTL2B ANAPC1 RRAS2 MAGOH PTK2 PIGU PLCB4 POLR2J2 PSME3 TAF11 CHST7 IKBKB ACADM RPA2 DDO PANK2 LARS2 PLA2G2E GFPT1 VAV2 ADH4 IL15 HLA-DMA NEIL1 MAP2K2 PLA2G6 POMC PRKCE SLC4A4 CACNG6 NANS MAP3K7 HLA-C ATP2A2 ERBB2 EXOSC1 CD14 IL7R ADH1A HLA-DMB UCKL1 FZD7 GSTZ1 KIR2DL3 ATR HS3ST1 SNW1 MAPK11 NOS3 PLA2G2D CACNA1B STX3 ADSL HK1 ID2 ATP6V1G3 COX5B GABARAPL2 ADH1B HIF1A ADH1C ACP2 IGF1R NRCAM PIM2 RPS13 RPA1 GCNT4 NEU3 PLA2G10 PHGDH DVL2 KCNJ1 NCF4 KITLG CYP8B1 PGF PFKFB2 MT-CO2 POLR2K DCTN2 SYNJ2 RAD50 AMPH MAP2K4 CCL13 RBKS CEL DIAPH1 NMRK1 ABCB11 FUT8 TAT SULT1E1 SDHB SCD FGF1 HADH DGKZ IFNA1 MYD88 OR51D1 IFNA17 COMP ROBO1 CREB3 HSPA1A IHH INPP5B LDHB PTPRN2 ITGA9 HADHA LDHC PLAU HMGCR H2AC19 MARS2 CREB3L1 UGT1A9 ENPEP MGST1 MAP3K4 RXRB SERPINB5 CA14 ARSA HEXA TACR1

Column: 41598_2023_33059_MOESM4_ESM.xlsx-KEGG-geneset-LY96
Caption: contained the information of 186 KEGG pathways and the corresponding gene sets (Supplementary Table **S1**)  Supplementary Table S1
Genes (165): ALDH7A1 CHST6 PTPN6 RXRG OGDH RPA3 MTMR1 MMP9 TUSC3 PIWIL1 HADHB HLA-B ALDOA ADRB3 CXCR2 HNF4A FADD MYH1 HLA-DMA IDH3A TAS2R5 TAF12 FZD1 EDC4 ECHS1 HK1 HCCS DDC MIF VPS37C CREB3L1 TGFA ACP5 TKFC F10 RAD23B HACD1 CXCL8 CTSS AKT1 PLA2G2A OR2J2 CCL11 ATIC DOCK2 EIF4EBP1 DHDH WNT9B SLIT2 CPA3 HSD11B1 ALOX15 ADCY5 CDC40 RIPK1 ITPR3 FGF2 NME6 PLA2G10 DMGDH ACSM1 ATP1B3 COX4I1 HS3ST3B1 MAPK9 PPP3CC PIP4K2B UCP1 TM7SF2 PLA2G4B JAK1 GALNT11 OXA1L GRIN2B CACNG7 FGD3 CASP1 UGDH HYI APH1A BRCA2 ADCY3 RPA1 NDUFS7 HEXA PLA2G3 SCLY BHMT FARSB ADA CYP2S1 JMJD7-PLA2G4B UBE2M ABCD3 BCO1 ADH5 UST COL4A1 IL9 SPHK1 HEXB POLR2L MT-CO1 PIK3C3 DGKD ITGA11 GBA3 ETNK1 IFNG C9 MCEE NT5C1A SENP2 GLUD1 CYP39A1 ATP1A2 ITGA2B ALDH3B1 POLE2 MDM2 LDHD CREBBP NRAS IKBKB MAP2K2 IGF1 NOS2 IBSP SETMAR G6PC2 ADRA2A UGT2B11 GPT2 BCAT1 B3GALT6 MAP3K8 PGAP1 ANAPC7 MGST3 MAP2K1 ICOSLG ACSL6 RXRB ATP6V1G3 UPB1 PDPK1 WNT9A RPRM INS IDI1 SMO ITGAM PSMA3 WASF2 MLH1 RPS6KB1 VAMP2 PCNA CCL4 HLA-C RPL35A RAC2 GCNT2 DHODH ATP2A2

Column: 41598_2023_33059_MOESM4_ESM.xlsx-KEGG-geneset-MAP3K8
Caption: contained the information of 186 KEGG pathways and the corresponding gene sets (Supplementary Table **S1**)  Supplementary Table S1
Genes (160): HLA-B PLA2G4B ABCA2 AGPAT3 RXRA RPA2 PARP4 ALDH7A1 CACNG7 SDHC RAC2 CCL13 RPA4 MT-CYB SGPL1 MSH6 GRB2 GLS CXCL8 RDH10 PSMA2 SHMT2 CD34 CH25H STX10 GUSB RBL2 GCNT1 PLA2G12A ADRA2B CREB3 DBI AP4S1 HMGCL AHCYL1 ITGA4 BAX HK3 RB1 LY96 ACAA1 PIGT OR8I2 HLA-F MVB12B RYR2 CA9 HADHB DDO INS FZD4 MAPK9 MAN1C1 CCND1 SF3B3 ANAPC11 WNT9A BCAT2 ADH7 ALDH9A1 MTMR2 CTTN MT-ATP6 HLA-A RPTOR OGDH QPRT ADCY4 TPH1 B3GNT3 EXOC7 POLD3 PAFAH2 RPS6KB2 BRAF MYH14 IRAK4 MAPK10 AARS2 AKT1 IFNA21 GRID2 INPP4A UGT2B11 SHC4 FGF21 TGFA HS3ST2 ARPC5 FZD8 UBE2Q2 CYB5R3 ALDH3B2 NCF2 PGF GOT2 LEF1 F9 NKX2-2 SEC11A ATP1A4 NDUFS7 JMJD7-PLA2G4B HAGHL SOD1 NSDHL CHST13 HSD17B2 GLA CGA HADHA ATP6AP1 PTK2 CFLAR FCGR1A NOS1 RAC3 ADH1C MAS1 ALDOC GSTO1 MTHFR PPM1D AGPS TAF5L AKT2 ACO2 POLR1D RBX1 PLA2G4A GSTA3 KAT2A HLA-C MAP2K1 RPL37A PDPK1 HEXA FZD3 PLCD3 UGT2A1 WNT10A CCL8 CNOT3 PIP5K1B CD36 TPMT CD40LG CHP2 BAD SGSH POLR3H DGKE CTSG ROBO2 COL4A2 PPP3R1 PFKFB1 ATP2A3 GRM1 HK2

Column: 41598_2023_33059_MOESM4_ESM.xlsx-KEGG-geneset-MAP3K7
Caption: contained the information of 186 KEGG pathways and the corresponding gene sets (Supplementary Table **S1**)  Supplementary Table S1
Genes (154): LEF1 OR2D2 RXRG MAPK9 CYP26A1 ALDH3A2 PTGS2 BAD PLA2G6 H3Y1 CYP4A22 ADAM17 ABCC2 ANAPC5 SOAT2 DGKD MME HLA-B AKT2 POLR1E PLXNA1 UCHL1 UGT2B10 MAP2K1 CACNG8 ATG5 TPM2 CUL1 DPM2 CD40 MAP3K1 PRKACA BID PSMF1 AWAT2 NEU3 POLR2L PNPT1 DBT ATP1B2 ALDOB P2RX1 SRR COX8C ABL1 HSD17B3 FLCN RPS15 DDB2 MAPK10 IL12B PTPRJ ITGA5 CD276 TAF13 SPDYC HLA-DPA1 HLA-G PARVG AKT1 ADH4 NR1H3 IDH2 SOD1 AOC3 ONECUT1 INS ADH1A GFPT1 YARS1 CARD8 CLDN20 PIKFYVE GOT2 ATP1B1 HADHA RPA3 ACOX1 CYP3A43 ITGB2 SHMT2 RPA4 RIPK1 MYH15 ALDH9A1 WNT4 VAMP7 PRKCG BRAF IL17RB SPCS1 DBH NAMPT PIP4K2B HS6ST1 GNAT3 HLA-E MYL12A NAT1 GSTP1 DVL1 AKR1B10 PLA2G2F TREH ANAPC7 RNASEH1 CDK1 B3GALT5 PLA2G2E PPARG CHAD PIGK CXCR1 ITGA3 SPIRE2 HLA-C CDO1 ITGA4 RAB5B TFPI TGFB1 IL4I1 GSTM1 CD19 IFNA6 ADSS1 ACSS1 HEXB NRAS CACNA1A UGP2 BAX CSGALNACT2 ERBB2 GANC CREB1 MT-CYB ARPC4 GUSB CCL7 PRKCQ SRSF9 TACR2 CNOT2 LAMP2 PLA2G2A GRIN2C PARP3 GALNT8 CREBBP CA1 MYL6B GGT7 HLA-DMB

Column: 41598_2023_33059_MOESM4_ESM.xlsx-KEGG-geneset-AKT1
Caption: contained the information of 186 KEGG pathways and the corresponding gene sets (Supplementary Table **S1**)  Supplementary Table S1
Genes (157): FTMT RBL1 DDC PLA2G5 GTF2IRD1 CACNG6 F8 CCL3L3 IFNG MT-CO3 POLR2K UGT2B7 FPGT MAP2K1 RAD51C IMPA1 PLA2G10 XRN1 WASL RPL37 CYP21A2 FZD6 B3GAT2 IL1B CFTR HLA-B UGT2B11 ATP6AP1 PIGY SHC4 CSNK1G3 RUFY1 IL12B ARRB2 ACSL6 BAD GP5 AVPR2 MMP2 SEC11C ROCK1 CXCL8 PPP3R1 ITGA2B XYLB FCSK NRAS AKT2 PGAM2 ALDH3A2 NARS2 HLA-DMB RAC3 GLS HS3ST3A1 PARP2 MT-CYB RXRB JMJD7-PLA2G4B ACOT1 CES5A WNT2B ADH5 CCL11 HADHA MDM4 SNAP47 H6PD KIT GLUL ULK1 UBE4A CD40 GALNT14 H4C9 DPM1 ATP1B3 LDHB ICOS NOS2 PLA2G6 GPX7 TUBA1B MT-ATP8 CREBBP ANAPC5 MAPK9 GZMB BBOX1 PCCB POLR2J3 MAPK11 MDM2 SMPD4 NEUROD1 PLA2G4E ICOSLG ADH6 DPYS GSTA5 TP53 IDH1 BID PLA2G4A NAGLU ARPC5 PDGFRB ABL1 NRG3 JAK3 RPA3 INS PCYT1A RB1 PECAM1 MYL7 GPR35 INPPL1 OR2D3 RNASEH2C ECHS1 ACIN1 ACY3 PLA2G2F PSAT1 MAPK10 PPP1R12A POLD3 ADH7 ABO GNG13 AMY1A NME1-NME2 PDGFD AGPAT4 APIP TG LCT CPEB1 GGT5 HLA-DMA NEDD4L BACE2 HLA-A CCL7 ABCC11 AICDA PRKACB NT5C FCER2 SOD2 AKT1 PLA2G2E RFNG POLR3H TPM2 AKT3

Column: 41598_2023_33059_MOESM4_ESM.xlsx-KEGG-geneset-AKT2
Caption: contained the information of 186 KEGG pathways and the corresponding gene sets (Supplementary Table **S1**)  Supplementary Table S1
Genes (153): MAP2K1 GANAB MAP2K2 GALK2 ACYP2 HLA-DMB MEFV VAV1 ATP5PD ADH5 HIF1A MYH1 FBXO43 MYC FZD9 ARPC1B CCL8 MAPK3 NMNAT3 AKT2 MAPK9 IL2 ACO1 MAPK14 RXRG GRIN2D BTK EDNRA MGST2 ATP1A4 NCF4 IRAK4 CADM3 SEC22B ALDH6A1 IMPA2 VTN PARN HLA-DMA LAPTM5 SMAP2 ID4 NDST2 ITGA7 AKR1B1 RET HEMK1 VAV2 GOT1 KHK GAD1 RB1 B3GNT6 UGT2B4 PDE11A B4GALT3 HK3 AASS PSME4 CD14 ITGA3 ADRB2 ATP5PO ABCC6 ADH6 MAPK10 TUBB4A MRE11 JAK2 LMNA AMY1B CYP2A13 F11R ME1 COL4A4 OR4K13 MPV17L PRKCG SHH RAB5A GSTO1 RPL38 GSTA4 HSD17B1 RXRA SGMS1 TAS2R3 CASP3 CCR9 POLA2 HEXA CYP2C9 GYPA PLXNA2 CACNA1A TXNL4A AKT3 SPCS2 CREB3 HLA-DPB1 MCM4 KLKB1 ALDH9A1 UGT1A9 THRB NANP RPS6KA2 PIK3R4 PLA2G5 BAX POLR1A INS POLB NFAT5 CGA DPYD FZD7 PLA2G1B TPM1 PRKACG PLA2G10 COX5B CSGALNACT1 ACOT7 ARPC4 PTK2 RAC2 ROCK1 PIGL FCGR3B FLT3 PDGFRB HIBCH METTL2B P4HA1 BHMT PLA2G12B MAT2B BRCA1 UGT2B10 TAF9 RBPJ AFMID GRB2 WNT11 AMT DGKH MMP1 RPA2 NOS3 CRB3 IFNA7 POLD3

Column: 41598_2023_33059_MOESM4_ESM.xlsx-KEGG-geneset-CD14
Caption: contained the information of 186 KEGG pathways and the corresponding gene sets (Supplementary Table **S1**)  Supplementary Table S1
Genes (155): POLD3 CLDN20 MAP2K3 ERBB4 JMJD7-PLA2G4B ACSL6 SEC62 APEX1 UPRT AP1S3 MAP2K2 SMAD3 GNA12 ME1 DTX1 PGAM1 EHHADH ATP1B1 POLR2K WNT10B PRICKLE1 AMY1C FZD8 PRKCG GAD2 IDS AKT2 PLXNB3 TAS2R9 LCMT2 MT-CO2 RASSF1 CACNG7 FCGR2A ETS1 BRCA2 PTK2 ACER3 ATP1B2 SPI1 ADH1A PTPRN CD22 PNP ADH1B EDN1 CYB5R1 MGST1 NRAS MAP3K14 PLA2G2A CREB3L3 CCL7 PRPS1L1 POLE2 CDC14B IL1B MAT1A CHP2 WNT1 SMC1A THBS4 PCNA VAV2 C1GALT1 ATP6V1F NOS2 NCF2 ARPC3 COX4I1 CHST3 GAD1 LEF1 BRAF PNLIPRP2 AKR1B1 FBP1 HMGCL AWAT2 C1D G6PC1 MMAB ACOX1 THRA ATG7 OR4K2 RPL14 PIGV SH2B1 ACLY PSME3 RXRB IKBKB PIP5K1A ABCC3 GRIN1 IFNA17 ATP2A2 IFNA8 AXIN1 IL1A RAC3 GPX6 THPO MAPK12 CD40LG NDST4 MYL7 B4GALT2 HK1 MDM2 ERBB2 TCERG1 PLA2G12B NDUFA2 CYP1A1 RPS6KA3 ARRB1 ECHS1 CD14 VAMP4 BLNK SHC4 ITGA4 PLA2G6 POLR3C BID INPP5D GLDC ALG1 MMP1 AKT1 ISG15 CR2 ADRB1 UGT2A3 MAPK9 LDHAL6B MLYCD MAPK11 AKT3 FOXA2 IARS2 FCGR3B HAL IL13 PLA2G4B CYP19A1 CXCL8 VASP RPA2 TPM1 HLA-G HLA-A TAF10

Column: 41598_2023_33059_MOESM4_ESM.xlsx-KEGG-geneset-CTSK
Caption: contained the information of 186 KEGG pathways and the corresponding gene sets (Supplementary Table **S1**)  Supplementary Table S1
Genes (152): RXRG MAP2K1 MAPK11 POLD1 PTGS2 DMD RPS6KA5 POLR2B CYP1A2 TP53AIP1 TUBB4B GOT2 PIP5K1B GK SSBP1 TAT IVD MAPK9 OR2AK2 KARS1 BAX ATP2A2 LEF1 PLA2G4A ITGA2B ABCC9 PIK3R3 CSNK1D RPS6KB1 HSD17B12 BRAF U2AF2 FPGT MAPK13 PLA2G2F SHC4 TPR CERK IFNA21 CTBP2 CXCR4 SPCS3 TAS1R3 AQP1 ATP5PO ITGA4 POLR2L IL1R2 GALNT18 ARSB CHPT1 ITGA5 STAT5B PCCA POLL CREBBP MAPK3 CLTCL1 ATP6V0A4 ICOS PNLIPRP1 HADHA P2RX3 KRAS NMNAT2 ETS2 AKT1 LCMT1 CANT1 CD19 REC8 ADH1A UBE2K PAPOLA UGT1A4 ALDH9A1 FECH AXIN2 SYNJ2 UGP2 ADH1B NFKB1 TNFRSF17 RAET1E RAD23A NRAS RB1 MGAT4A GNA11 ARPC5 AKT3 ATP1B3 HLA-DPA1 MCM3 PLA2G4B PRPS1 RPS15A MDH2 ASNS VCAM1 CHST12 HLA-DQA1 PIGB FLT1 PRKAG3 CD72 IKBKB GRIN2A NSF IFNA10 MAP2K2 HAO1 DLD PTPRF NDUFA3 ARPC1B UGT2B7 SMO C8A IFNA17 MASP1 HSPA1L ALDH7A1 VAMP8 CYP26C1 HLA-DMA HSPA5 ARNT2 PLXNB1 AMY2A GSTA5 PTH2R ST3GAL4 HS6ST3 NFAT5 SMC1A WNT10B TIAM1 GTF2H2 ACYP1 MT-CO1 CYP17A1 PAX4 UROC1 ERO1A MTMR2 ALDH1A3 PLA2G2E GSTM4 MAPK10 ALDH3A2 FMO1

Column: 41598_2023_33059_MOESM4_ESM.xlsx-KEGG-geneset-AKT3
Caption: contained the information of 186 KEGG pathways and the corresponding gene sets (Supplementary Table **S1**)  Supplementary Table S1
Genes (148): TAS2R1 BCKDHB NFKB1 AP4B1 AXIN1 CYP2C19 PSMB10 MCM6 ITGA3 GK2 ACSM3 RXRA UGT1A1 ITGA7 UBE2D4 MYH15 IFNA6 PTK2 NRAS DDX6 ALDH7A1 MGST2 ITGB1 EMD SIGLEC1 ALG10B SCIN CACNA1D ALDOC MAPK11 NME4 MBOAT1 NOS1 PNLIP SEMA3G MAP3K1 GAMT TRMT11 POLR3A DUSP16 PLA2G5 STAT5A ABCG2 ISYNA1 MAPK13 CBS WARS2 AK1 ALDH3A2 GNA11 B4GALT7 DLD CYP1B1 HK2 PYGB ATP1B4 PRNP CCL25 ARPC3 HLA-DQA2 HSPA1B COX8C MAPK12 TUBB3 FZD9 DERA CYP3A7 PLA2G2A ATP6V0A4 IL7R FLT4 PCNA HEXB HACD2 B4GALT4 DTX2 ADH1C SMPD2 FMO2 TNFSF11 WASF1 PLA2G2C C9 ULBP3 CASP3 SEC61A1 NT5E ATP1A4 CD40 AKT1 GGCT RAG2 IFNA13 HMOX1 MLST8 GRIN2B LAP3 DCTN5 POLD1 YKT6 RBM17 PDX1 B3GAT3 GALNT12 ATP12A BRAF SMS CA13 PLA2G7 SPIRE1 IKBKB RAB23 NDUFA1 MAPK3 GNA13 HSD17B4 CYP11B2 PLA2G10 H3-4 NFKBIB HSD11B2 STAM ROCK1 CDC14A PTH1R PGM1 MAPK10 ADRB1 RBL2 AGXT MT-CO2 AKT2 UGT2B11 RPA4 FAU MDM2 UGT2B4 JAK1 OR4N5 AHCYL1 TGFA POLD2 ALDH9A1 HLA-F PIGX IFNA21 CXCL14 PIP4K2B
